Source: Rummagene, which extracts columns of genes from supplementary tables. Genes are given as human symbols even where the study used another organism, and not in the table's order.

Genes (22): ALDH6A1 BCKDHA ACADSB OPA3 ACAD8 MMAB CLPB PPM1K HMGCL HIBCH MMADHC AUH SERAC1 BCKDHB MCCC1 ACAT1 DNAJC19 PCCA MMUT DBT MMAA IVD
Column: trd-1-trd009.nxml--Gene
Caption: **Table 2**  Molecular genetics of disorders in the BCAA metabolic pathwayBCKDHABCKDHBDBTPPM1KIVDMCCC15q13.2AUHTAZOPA3DNAJC19SERAC1CLPBHMGCLACADSBACAT1ACAD8HIBCHALDH6A1PCCA3q22.3MUTMMAAMMABC2orf25

Paper: PMC5685199
